Source: Rummagene, which extracts columns of genes from supplementary tables. Genes are given as human symbols even where the study used another organism, and not in the table's order.

Genes (10): CENPQ DEK MCM6 MMUT PRIM2 RBMX SRSF3 TIMELESS TJAP1 TXNDC16
Column: CMMM2021-8494260.nxml--Gene_symbol
Caption: GEPIA database and LinkedOmics database. PRIM2 is a correlated gene (Figures 5(a) and 5(b), **Table 2**  Coexpression profile of MCM3 identified using the GEPIA databasePRIM2MCM6MUTCENPQTIMELESSDEKSRSF3TJAP1TXNDC16RBMX

Paper: PMC8523256
